Paper: PMC5362425 (part 2 of 2)
Gene lists read by software from the paper's tables and supplementary files (Rummagene). Names were converted to human gene symbols, whatever the organism studied; row order is not kept.

Column: oncotarget-08-14549-s005.xls-Radix_Panacis_Quinquefolii-Unnamed_2; oncotarget-08-14549-s005.xls-Radix_Asparagi-Supplementary_Table_S4_Putative_target_overlaps_among_Radix_Asparagi_and_other_seven_herbs_of_TFS
Genes (80): ACHE ADRA1A ADRA1B ADRB2 AKT1 ALOX5 AR BAX BCL2 CA2 CALM1 CASP3 CASP8 CASP9 CCNA2 CDK2 CHEK1 CHRM1 CHRM2 CHRM3 CHRM4 CHRM5 CHRNA2 CHRNA7 DPP4 DRD1 DUOX2 ESR1 ESR2 F10 F2 FOS GABRA1 GABRA2 GABRA3 GABRA5 GSK3B HMOX1 HSP90AA1 HTR2A ICAM1 IFNG IL1B JUN KCNH2 MAOA MAP2 MAPK1 MAPK14 MMP1 NCOA2 NFE2L2 NFKBIA NOS2 NOS3 NQO1 NR3C1 NR3C2 OPRM1 PDE3A PGR PIK3CG PIM1 PON1 PPARG PRKACA PRKCA PRSS1 PTGS1 PTGS2 PTPN1 RELA RXRA SCN5A SLC2A4 SLC6A4 TGFB1 TNF VCAM1 VEGFA

Column: oncotarget-08-14549-s005.xls-Radix_Panacis_Quinquefolii-Unnamed_3; oncotarget-08-14549-s005.xls-Bulbus_Iphigenia_Indica-Supplementary_Table_S4_Putative_target_overlaps_among_Bulbus_Iphigenia_Indica_and_other_seven_herbs_of_TFS
Genes (62): ACHE ADRA1A ADRA1B ADRB2 AR BAX BCL2 CA2 CALM1 CASP3 CASP8 CASP9 CCNA2 CDK2 CHEK1 CHRM1 CHRM2 CHRM3 CHRM4 CHRNA2 CHRNA7 DPP4 DRD1 ESR1 ESR2 F10 F2 GABRA1 GABRA2 GABRA3 GABRA5 GSK3B HSP90AA1 HTR2A IL1B JUN KCNH2 MAP2 MAPK14 MMP1 NCOA2 NOS2 NR3C1 NR3C2 OPRM1 PDE3A PGR PIK3CG PIM1 PON1 PPARG PRKACA PRKCA PRSS1 PTGS1 PTGS2 PTPN1 SCN5A SLC2A4 SLC6A4 TGFB1 TNF

Column: oncotarget-08-14549-s005.xls-Radix_Panacis_Quinquefolii-Unnamed_4; oncotarget-08-14549-s005.xls-Radix_Acanthopanax_obouatus-Supplementary_Table_S4_Putative_target_overlaps_among_Radix_Acanthopanax_obouatus_and_other_seven_herbs_of_TFS
Genes (93): ACHE ADRA1A ADRA1B ADRB2 AKT1 ALOX5 AMD1 AR BAX BCL2 CA2 CASP3 CASP8 CASP9 CCL5 CCNA2 CDK2 CHEK1 CHRM1 CHRM2 CHRM3 CHRM4 CHRNA2 CHRNA7 CHRND CPB2 DPP4 DRD1 DUOX2 ESR1 ESR2 F10 F2 FKBP5 FOS GABRA1 GABRA2 GABRA3 GABRA5 GSK3B HMOX1 HSD11B2 HSP90AA1 HTR2A ICAM1 IFNG IL1B JUN KCNH2 KDM2A KISS1R LNPEP MAN2A1 MAP2 MAPK1 MAPK14 MLNR MMP1 NCOA2 NDUFAB1 NFE2L2 NFKBIA NOS2 NOS3 NQO1 NR3C1 NTSR1 OPRM1 PDE3A PGC PGR PIK3CG PIM1 PON1 PPARG PRKACA PRKCA PRSS1 PTGS1 PTGS2 PTPN1 RELA RXRA SCN5A SLC2A4 SLC6A4 SRD5A1 TGFB1 TNF UGT2B7 VCAM1 VDR VEGFA

Column: oncotarget-08-14549-s005.xls-Radix_Panacis_Quinquefolii-Unnamed_5; oncotarget-08-14549-s005.xls-Radix_Actinidia_chinensis-Supplementary_Table_S4_Putative_target_overlaps_among_Radix_Actinidia_chinensis_Planch_and_other_seven_herbs_of_TFS
Genes (81): ACHE ADRA1A ADRA1B ADRB2 AKT1 ALOX5 AR BAX BCL2 CA2 CALM1 CASP1 CASP3 CASP8 CASP9 CCNA2 CDK2 CHEK1 CHRM1 CHRM2 CHRM3 CHRM4 CHRNA2 CHRNA7 CREB1 DPP4 DRD1 DUOX2 ESR1 ESR2 F10 F2 FOS GABRA1 GABRA2 GABRA3 GABRA5 GAP43 GSK3B HMOX1 HSP90AA1 HTR2A ICAM1 IFNG IL1B JUN KCNH2 MAP2 MAPK1 MAPK14 MMP1 NCOA2 NFE2L2 NFKBIA NOS2 NOS3 NQO1 NR3C1 NR3C2 OPRM1 PDE3A PGR PIK3CG PIM1 PON1 PPARG PRKACA PRKCA PRSS1 PTGS1 PTGS2 PTPN1 RELA RXRA SCN5A SLC2A4 SLC6A4 TGFB1 TNF VCAM1 VEGFA

Column: oncotarget-08-14549-s005.xls-Radix_Panacis_Quinquefolii-Unnamed_6; oncotarget-08-14549-s005.xls-Fructus_Hippophae-Supplementary_Table_S4_Putative_target_overlaps_among_Fructus_Hippophae_and_other_seven_herbs_of_TFS
Genes (114): ACHE ADCYAP1 ADRA1A ADRA1B ADRB2 AKT1 ALOX5 AMD1 AMY2A AR BAX BCL2 CA2 CALM1 CASP1 CASP3 CASP8 CASP9 CCL5 CCNA2 CDK2 CHEK1 CHRM1 CHRM2 CHRM3 CHRM4 CHRNA2 CHRNA7 CHRND CPB2 CREB1 DPP4 DRD1 DUOX2 EBP ESR1 ESR2 F10 F2 FKBP5 FNTA FOS FURIN GABRA1 GABRA2 GABRA3 GABRA5 GAP43 GFAP GLA GSK3B HMOX1 HPGD HPSE HSD11B2 HSD3B2 HSP90AA1 HTR2A ICAM1 IFNG IL1B JUN KCNH2 KDM2A KISS1R LNPEP MAN2A1 MAOA MAP2 MAPK1 MAPK14 MLNR MMP1 MT-ND1 NCOA2 NDUFAB1 NFE2L2 NFKBIA NOS2 NOS3 NQO1 NR3C1 NR3C2 OGA OPRM1 PDE3A PGC PGR PIK3CG PIM1 PON1 PPARG PPP3CA PRKACA PRKCA PRSS1 PTGS1 PTGS2 PTPN1 RAC1 RELA RXRA SCN5A SLC2A4 SLC6A4 SPHK1 SRD5A1 TGFB1 TNF TRPV1 UGT2B7 VCAM1 VDR VEGFA

Column: oncotarget-08-14549-s005.xls-Radix_Panacis_Quinquefolii-Unnamed_7; oncotarget-08-14549-s005.xls-Fructus_Citri_Sarcodactylis-Supplementary_Table_S4_Putative_target_overlaps_among_Fructus_Citri_Sarcodactylisand_other_seven_herbs_of_TFS
Genes (40): ACHE ADRB2 AKT1 ALOX5 AR CA2 CALM1 CCNA2 CDK2 CHEK1 CHRM1 DPP4 DUOX2 ESR1 ESR2 F10 F2 GABRA1 GSK3B HSP90AA1 MAPK14 NCOA2 NFKBIA NOS2 NOS3 NR3C1 NR3C2 PGR PIK3CG PIM1 PPARG PRKACA PRKCA PRSS1 PTGS1 PTGS2 PTPN1 RELA SCN5A SLC6A4

Column: oncotarget-08-14549-s005.xls-Venenum_Bufonis-Unnamed_2; oncotarget-08-14549-s005.xls-Venenum_Bufonis-Unnamed_3; oncotarget-08-14549-s005.xls-Venenum_Bufonis-Unnamed_5; oncotarget-08-14549-s005.xls-Radix_Asparagi-Unnamed_2; oncotarget-08-14549-s005.xls-Bulbus_Iphigenia_Indica-Unnamed_2; and 1 more
Genes (55): ACHE ADRA1A ADRA1B ADRB2 AR BAX BCL2 CA2 CASP3 CASP8 CASP9 CCNA2 CDK2 CHEK1 CHRM1 CHRM2 CHRM3 CHRM4 CHRNA2 CHRNA7 DPP4 DRD1 ESR1 ESR2 F2 GABRA1 GABRA2 GABRA3 GABRA5 GSK3B HSP90AA1 HTR2A JUN KCNH2 MAP2 MAPK14 NCOA2 NOS2 NR3C1 OPRM1 PDE3A PGR PIK3CG PIM1 PON1 PPARG PRKACA PRKCA PRSS1 PTGS1 PTGS2 PTPN1 SCN5A SLC6A4 TGFB1

Column: oncotarget-08-14549-s005.xls-Venenum_Bufonis-Unnamed_4; oncotarget-08-14549-s005.xls-Radix_Acanthopanax_obouatus-Unnamed_2
Genes (66): ACHE ADRA1A ADRA1B ADRB2 AR BAX BCL2 CA2 CASP3 CASP8 CASP9 CCNA2 CDK2 CHEK1 CHRM1 CHRM2 CHRM3 CHRM4 CHRNA2 CHRNA7 CYP27B1 DPP4 DRD1 ERG ESR1 ESR2 F2 GABRA1 GABRA2 GABRA3 GABRA5 GLB1 GSK3B HSD11B2 HSP90AA1 HTR2A JUN KCNH2 MAN2A1 MAP2 MAPK14 NCOA2 NDUFAB1 NOS2 NR3C1 OPRM1 PDE3A PGR PIK3CG PIM1 PON1 PPARG PRKACA PRKCA PRSS1 PTGS1 PTGS2 PTPN1 SCN5A SFRP1 SLC10A2 SLC6A4 SRD5A1 TGFB1 UGT2B7 VDR

Column: oncotarget-08-14549-s005.xls-Venenum_Bufonis-Unnamed_6; oncotarget-08-14549-s005.xls-Fructus_Hippophae-Unnamed_2
Genes (63): ACHE ADRA1A ADRA1B ADRB2 AR ATP1A1 BAX BCL2 CA2 CASP3 CASP8 CASP9 CCNA2 CDK2 CHEK1 CHRM1 CHRM2 CHRM3 CHRM4 CHRNA2 CHRNA7 DPP4 DRD1 ESR1 ESR2 F2 GABRA1 GABRA2 GABRA3 GABRA5 GSK3B HSD11B2 HSP90AA1 HTR2A JUN KCNH2 MAP2 MAPK14 NCOA2 NDUFAB1 NOS2 NR3C1 OPRM1 PDE3A PGR PIK3CG PIM1 PON1 PPARG PRKACA PRKCA PRSS1 PTGS1 PTGS2 PTPN1 SCN5A SFRP1 SLC10A2 SLC6A4 SRD5A1 TGFB1 UGT2B7 VDR

Column: oncotarget-08-14549-s005.xls-Venenum_Bufonis-Unnamed_7; oncotarget-08-14549-s005.xls-Fructus_Citri_Sarcodactylis-Unnamed_2
Genes (31): ACHE ADRB2 AR CA2 CCNA2 CDK2 CHEK1 CHRM1 DPP4 ESR1 ESR2 F2 GABRA1 GSK3B HSP90AA1 MAPK14 NCOA2 NOS2 NR3C1 PGR PIK3CG PIM1 PPARG PRKACA PRKCA PRSS1 PTGS1 PTGS2 PTPN1 SCN5A SLC6A4

Column: oncotarget-08-14549-s005.xls-Radix_Asparagi-Unnamed_3; oncotarget-08-14549-s005.xls-Bulbus_Iphigenia_Indica-Unnamed_3
Genes (75): ACHE ADRA1A ADRA1B ADRB2 AR BAX BCL2 CA2 CALM1 CASP3 CASP8 CASP9 CCNA2 CCNB1 CDK2 CDKN1A CHEK1 CHRM1 CHRM2 CHRM3 CHRM4 CHRNA2 CHRNA7 CYP1A1 DPP4 DRD1 EGF ESR1 ESR2 F10 F2 F7 GABRA1 GABRA2 GABRA3 GABRA5 GSK3B HSP90AA1 HTR2A IL1B JUN KCNH2 MAOB MAP2 MAPK14 MMP1 MMP9 MYC NCOA1 NCOA2 NOS2 NR3C1 NR3C2 OPRM1 PDE3A PGR PIK3CG PIM1 PON1 PPARG PRKACA PRKCA PRSS1 PTGS1 PTGS2 PTPN1 SCN5A SLC2A4 SLC6A2 SLC6A3 SLC6A4 TGFB1 TNF TOP2A TP53

Column: oncotarget-08-14549-s005.xls-Radix_Asparagi-Unnamed_4; oncotarget-08-14549-s005.xls-Radix_Acanthopanax_obouatus-Unnamed_3
Genes (178): ABCG2 ACACA ACHE ACP3 ADRA1A ADRA1B ADRB2 AHR AHSA1 AKR1B1 AKT1 ALOX5 AR BAX BCL2 BCL2L1 BIRC5 CA2 CASP3 CASP8 CASP9 CAV1 CCL2 CCNA2 CCNB1 CCND1 CD40LG CDK1 CDK2 CDKN1A CDKN2A CHEK1 CHEK2 CHRM1 CHRM2 CHRM3 CHRM4 CHRNA2 CHRNA7 CHUK CLDN4 COL1A1 COL3A1 CRP CTSD CXCL10 CXCL11 CXCL2 CXCL8 CYP1A1 CYP1A2 CYP1B1 CYP3A4 DCAF5 DIO1 DPP4 DRD1 DUOX2 E2F1 E2F2 EGF EGFR EIF6 ELK1 ERBB2 ERBB3 ESR1 ESR2 F10 F2 F3 F7 FOS GABRA1 GABRA2 GABRA3 GABRA5 GJA1 GSK3B GSTM1 GSTM2 GSTP1 HAS2 HIF1A HK2 HMOX1 HSF1 HSP90AA1 HSPA5 HSPB1 HTR2A ICAM1 IFNG IGF2 IGFBP3 IL10 IL1A IL1B IL2 IL6 INSR IRF1 JUN KCNH2 MAOB MAP2 MAPK1 MAPK14 MGAM MMP1 MMP2 MMP3 MMP9 MPO MYC NCF1 NCOA2 NFE2L2 NFKBIA NKX3-1 NOS2 NOS3 NPEPPS NQO1 NR1I2 NR1I3 NR3C1 ODC1 OPRM1 PARP1 PCOLCE PDE3A PGR PIK3CG PIM1 PLAT PLAU PON1 POR PPARA PPARD PPARG PRKACA PRKCA PRKCB PRSS1 PSMD3 PTEN PTGER3 PTGS1 PTGS2 PTPN1 RAF1 RASA1 RASSF1 RB1 RELA RUNX1T1 RUNX2 RXRA SCN5A SELE SERPINE1 SLC2A4 SLC6A4 SOD1 SPP1 STAT1 SULT1E1 TGFB1 THBD TNF TOP1 TOP2A TP53 VCAM1 VEGFA XDH

Column: oncotarget-08-14549-s005.xls-Radix_Asparagi-Unnamed_5; oncotarget-08-14549-s005.xls-Radix_Actinidia_chinensis-Unnamed_3
Genes (183): ABCG2 ACACA ACHE ACP3 ADRA1A ADRA1B ADRB2 AHR AHSA1 AKR1B1 AKT1 ALOX5 AR BAX BCL2 BCL2L1 BIRC5 CA2 CALM1 CASP3 CASP8 CASP9 CAT CAV1 CCL2 CCNA2 CCNB1 CCND1 CD40LG CDK1 CDK2 CDKN1A CDKN2A CHEK1 CHEK2 CHRM1 CHRM2 CHRM3 CHRM4 CHRNA2 CHRNA7 CHUK CLDN4 COL1A1 COL3A1 CRP CTSD CXCL10 CXCL11 CXCL2 CXCL8 CYP1A1 CYP1A2 CYP1B1 CYP3A4 DCAF5 DIO1 DPP4 DRD1 DUOX2 E2F1 E2F2 EGF EGFR EIF6 ELK1 ERBB2 ERBB3 ESR1 ESR2 F10 F2 F3 F7 FASN FOS GABRA1 GABRA2 GABRA3 GABRA5 GJA1 GSK3B GSTM1 GSTM2 GSTP1 HAS2 HIF1A HK2 HMOX1 HSF1 HSP90AA1 HSPA5 HSPB1 HTR2A ICAM1 IFNG IGF2 IGFBP3 IL10 IL1A IL1B IL2 IL6 INSR IRF1 JUN KCNH2 LTA4H MAOB MAP2 MAPK1 MAPK14 MGAM MMP1 MMP2 MMP3 MMP9 MPO MYC NCF1 NCOA1 NCOA2 NFE2L2 NFKBIA NKX3-1 NOS2 NOS3 NPEPPS NQO1 NR1I2 NR1I3 NR3C1 NR3C2 ODC1 OPRM1 PARP1 PCOLCE PDE3A PGR PIK3CG PIM1 PKIA PLAT PLAU PON1 POR PPARD PPARG PRKACA PRKCA PRKCB PRSS1 PSMD3 PTEN PTGER3 PTGS1 PTGS2 PTPN1 RAF1 RASA1 RASSF1 RB1 RELA RUNX2 RXRA SCN5A SELE SERPINE1 SLC2A4 SLC6A4 SOD1 SPP1 STAT1 SULT1E1 TGFB1 THBD TNF TOP1 TOP2A TP53 VCAM1 VEGFA XDH

Column: oncotarget-08-14549-s005.xls-Radix_Asparagi-Unnamed_6; oncotarget-08-14549-s005.xls-Fructus_Hippophae-Unnamed_3
Genes (194): ABCC2 ABCG2 ACACA ACHE ACP3 ADH1C ADRA1A ADRA1B ADRA1D ADRA2A ADRB1 ADRB2 AHR AHSA1 AKR1B1 AKT1 ALOX5 AR BAX BCL2 BCL2L1 BIRC5 CA2 CALM1 CASP3 CASP8 CASP9 CAT CAV1 CCL2 CCNA2 CCNB1 CCND1 CD40LG CDK1 CDK2 CDKN1A CDKN2A CHEK1 CHEK2 CHRM1 CHRM2 CHRM3 CHRM4 CHRNA2 CHRNA7 CHUK CLDN4 COL1A1 COL3A1 CRP CTRB1 CTSD CXCL10 CXCL11 CXCL2 CXCL8 CYP1A1 CYP1A2 CYP1B1 CYP3A4 DCAF5 DIO1 DPP4 DRD1 DUOX2 E2F1 E2F2 EGF EGFR EIF6 ELK1 ERBB2 ERBB3 ESR1 ESR2 F10 F2 F3 F7 FASN FOS GABRA1 GABRA2 GABRA3 GABRA5 GJA1 GSK3B GSTM1 GSTM2 GSTP1 HAS2 HIF1A HK2 HMOX1 HSF1 HSP90AA1 HSPA5 HSPB1 HTR2A ICAM1 IFNG IGF2 IGFBP3 IL10 IL1A IL1B IL2 IL6 INSR IRF1 JUN KCNH2 LTA4H MAOA MAOB MAP2 MAPK1 MAPK14 MGAM MMP1 MMP2 MMP3 MMP9 MPO MYC NCF1 NCOA1 NCOA2 NFE2L2 NFKBIA NKX3-1 NOS2 NOS3 NPEPPS NQO1 NR1I2 NR1I3 NR3C1 NR3C2 ODC1 OPRM1 PARP1 PCOLCE PDE3A PGR PIK3CG PIM1 PKIA PLAT PLAU PON1 POR PPARA PPARD PPARG PRKACA PRKCA PRKCB PRSS1 PSMD3 PTEN PTGER3 PTGS1 PTGS2 PTPN1 RAF1 RASA1 RASSF1 RB1 RELA RUNX1T1 RUNX2 RXRA SCN5A SELE SERPINE1 SLC2A4 SLC6A2 SLC6A3 SLC6A4 SOD1 SPP1 STAT1 SULT1E1 TGFB1 THBD TNF TOP1 TOP2A TP53 VCAM1 VEGFA XDH

Column: oncotarget-08-14549-s005.xls-Radix_Asparagi-Unnamed_7; oncotarget-08-14549-s005.xls-Fructus_Citri_Sarcodactylis-Unnamed_3
Genes (52): ACHE ADH1C ADRB2 AKT1 ALOX5 AR CA2 CALM1 CCL2 CCNA2 CDK2 CHEK1 CHRM1 CXCL8 DPP4 DUOX2 ESR1 ESR2 F10 F2 F7 GABRA1 GSK3B HSP90AA1 IL6 LTA4H MAOB MAPK14 MGAM NCOA1 NCOA2 NFKBIA NOS2 NOS3 NR3C1 NR3C2 PGR PIK3CG PIM1 PKIA PPARG PRKACA PRKCA PRKCB PRSS1 PTGS1 PTGS2 PTPN1 RELA SCN5A SLC6A4 TOP2A

Column: oncotarget-08-14549-s005.xls-Bulbus_Iphigenia_Indica-Unnamed_4; oncotarget-08-14549-s005.xls-Radix_Acanthopanax_obouatus-Unnamed_4
Genes (70): ACHE ADRA1A ADRA1B ADRB2 AR BAX BCL2 CA2 CASP3 CASP8 CASP9 CCNA2 CCNB1 CDK2 CDKN1A CHEK1 CHRM1 CHRM2 CHRM3 CHRM4 CHRNA2 CHRNA7 CYP1A1 DPP4 DRD1 EGF ESR1 ESR2 F10 F2 F7 GABRA1 GABRA2 GABRA3 GABRA5 GSK3B HSP90AA1 HTR2A IL1B JUN KCNH2 MAOB MAP2 MAPK14 MMP1 MMP9 MYC NCOA2 NOS2 NR3C1 OPRM1 PDE3A PGR PIK3CG PIM1 PON1 PPARG PRKACA PRKCA PRSS1 PTGS1 PTGS2 PTPN1 SCN5A SLC2A4 SLC6A4 TGFB1 TNF TOP2A TP53

Column: oncotarget-08-14549-s005.xls-Bulbus_Iphigenia_Indica-Unnamed_5; oncotarget-08-14549-s005.xls-Radix_Actinidia_chinensis-Unnamed_4
Genes (83): ACHE ACTA2 ADRA1A ADRA1B ADRB2 AR BAX BCL2 BTK CA2 CALM1 CASP3 CASP8 CASP9 CCNA2 CCNB1 CDK2 CDKN1A CHEK1 CHRM1 CHRM2 CHRM3 CHRM4 CHRNA2 CHRNA7 CSF2 CYP1A1 DPP4 DRD1 EGF ESR1 ESR2 F10 F2 F7 FLT1 FLT4 GABRA1 GABRA2 GABRA3 GABRA5 GSK3B HSP90AA1 HTR2A IL1B JUN KCNH2 KDR MAOB MAP2 MAPK14 MMP1 MMP9 MYC NCOA1 NCOA2 NOS2 NR3C1 NR3C2 OPRM1 PDE3A PGR PIK3CG PIM1 PON1 PPARG PRKACA PRKCA PRKCD PRKCE PRSS1 PTGS1 PTGS2 PTPN1 SCN5A SLC2A1 SLC2A4 SLC6A4 STAT3 TGFB1 TNF TOP2A TP53

Column: oncotarget-08-14549-s005.xls-Bulbus_Iphigenia_Indica-Unnamed_6; oncotarget-08-14549-s005.xls-Fructus_Hippophae-Unnamed_4
Genes (79): ACHE ADRA1A ADRA1B ADRB2 AR BAX BCL2 BTK CA2 CALM1 CASP3 CASP8 CASP9 CCNA2 CCNB1 CDK2 CDKN1A CHEK1 CHRM1 CHRM2 CHRM3 CHRM4 CHRNA2 CHRNA7 CSF2 CYP1A1 DPP4 DRD1 EGF ESR1 ESR2 F10 F2 F7 GABRA1 GABRA2 GABRA3 GABRA5 GSK3B HSP90AA1 HTR2A IL1B JUN KCNH2 KDR MAOB MAP2 MAPK14 MMP1 MMP9 MYC NCOA1 NCOA2 NOS2 NR3C1 NR3C2 OPRM1 PDE3A PGR PIK3CG PIM1 PON1 PPARG PRKACA PRKCA PRSS1 PTGS1 PTGS2 PTPN1 SCN5A SLC2A4 SLC6A2 SLC6A3 SLC6A4 STAT3 TGFB1 TNF TOP2A TP53

Column: oncotarget-08-14549-s005.xls-Bulbus_Iphigenia_Indica-Unnamed_7; oncotarget-08-14549-s005.xls-Fructus_Citri_Sarcodactylis-Unnamed_4
Genes (38): ACHE ADRB2 AR CA2 CALM1 CCNA2 CDK2 CHEK1 CHRM1 DPP4 ESR1 ESR2 F10 F2 F7 GABRA1 GSK3B HSP90AA1 MAOB MAPK14 NCOA1 NCOA2 NOS2 NR3C1 NR3C2 PGR PIK3CG PIM1 PPARG PRKACA PRKCA PRSS1 PTGS1 PTGS2 PTPN1 SCN5A SLC6A4 TOP2A

Column: oncotarget-08-14549-s005.xls-Radix_Acanthopanax_obouatus-Unnamed_5; oncotarget-08-14549-s005.xls-Radix_Actinidia_chinensis-Unnamed_5
Genes (176): ABCG2 ACACA ACHE ACP3 ADRA1A ADRA1B ADRB2 AHR AHSA1 AKR1B1 AKT1 ALOX5 AR BAX BCL2 BCL2L1 BIRC5 CA2 CASP3 CASP8 CASP9 CAV1 CCL2 CCNA2 CCNB1 CCND1 CD40LG CDK1 CDK2 CDKN1A CDKN2A CHEK1 CHEK2 CHRM1 CHRM2 CHRM3 CHRM4 CHRNA2 CHRNA7 CHUK CLDN4 COL1A1 COL3A1 CRP CTSD CXCL10 CXCL11 CXCL2 CXCL8 CYP1A1 CYP1A2 CYP1B1 CYP3A4 DCAF5 DIO1 DPP4 DRD1 DUOX2 E2F1 E2F2 EGF EGFR EIF6 ELK1 ERBB2 ERBB3 ESR1 ESR2 F10 F2 F3 F7 FOS GABRA1 GABRA2 GABRA3 GABRA5 GJA1 GSK3B GSTM1 GSTM2 GSTP1 HAS2 HIF1A HK2 HMOX1 HSF1 HSP90AA1 HSPA5 HSPB1 HTR2A ICAM1 IFNG IGF2 IGFBP3 IL10 IL1A IL1B IL2 IL6 INSR IRF1 JUN KCNH2 MAOB MAP2 MAPK1 MAPK14 MGAM MMP1 MMP2 MMP3 MMP9 MPO MYC NCF1 NCOA2 NFE2L2 NFKBIA NKX3-1 NOS2 NOS3 NPEPPS NQO1 NR1I2 NR1I3 NR3C1 ODC1 OPRM1 PARP1 PCOLCE PDE3A PGR PIK3CG PIM1 PLAT PLAU PON1 POR PPARD PPARG PRKACA PRKCA PRKCB PRSS1 PSMD3 PTEN PTGER3 PTGS1 PTGS2 PTPN1 RAF1 RASA1 RASSF1 RB1 RELA RUNX2 RXRA SCN5A SELE SERPINE1 SLC2A4 SLC6A4 SOD1 SPP1 STAT1 SULT1E1 TGFB1 THBD TNF TOP1 TOP2A TP53 VCAM1 VEGFA XDH

Column: oncotarget-08-14549-s005.xls-Radix_Acanthopanax_obouatus-Unnamed_6; oncotarget-08-14549-s005.xls-Fructus_Hippophae-Unnamed_5
Genes (204): ABCG2 ACACA ACHE ACP3 ADRA1A ADRA1B ADRB2 AHR AHSA1 AKR1B1 AKT1 ALOX5 AMD1 AR ATP2A1 BAX BCL2 BCL2L1 BIRC5 CA2 CASP3 CASP8 CASP9 CAV1 CCL2 CCL5 CCNA2 CCNB1 CCND1 CD40LG CDK1 CDK2 CDKN1A CDKN2A CHEK1 CHEK2 CHRM1 CHRM2 CHRM3 CHRM4 CHRNA2 CHRNA7 CHRND CHUK CLDN4 COL1A1 COL3A1 CPB2 CRP CTSD CXCL10 CXCL11 CXCL2 CXCL8 CYP1A1 CYP1A2 CYP1B1 CYP2A6 CYP3A4 DCAF5 DIO1 DPP4 DRD1 DUOX2 E2F1 E2F2 EGF EGFR EIF6 ELK1 ERBB2 ERBB3 ESR1 ESR2 F10 F2 F3 F7 FKBP5 FOS GABBR1 GABRA1 GABRA2 GABRA3 GABRA5 GJA1 GSK3B GSTM1 GSTM2 GSTP1 HAS2 HIF1A HK2 HMOX1 HSD11B2 HSF1 HSP90AA1 HSPA5 HSPB1 HTR2A ICAM1 IFNG IGF2 IGFBP3 IL10 IL1A IL1B IL2 IL6 INSR IRF1 JUN KCNH2 KDM2A KISS1R LIG1 LNPEP MAOB MAP2 MAPK1 MAPK14 MGAM MLNR MMP1 MMP2 MMP3 MMP9 MPO MYC NCF1 NCOA2 NDUFAB1 NFE2L2 NFKBIA NKX3-1 NMT1 NOS2 NOS3 NPEPPS NQO1 NR1I2 NR1I3 NR3C1 ODC1 OPRM1 PARP1 PCOLCE PDE3A PGC PGR PIK3CG PIM1 PLAA PLAT PLAU PON1 POR PPARA PPARD PPARG PRKACA PRKCA PRKCB PRSS1 PSMD3 PTEN PTGER3 PTGS1 PTGS2 PTPN1 RAF1 RASA1 RASSF1 RB1 RELA RUNX1T1 RUNX2 RXRA SCN5A SELE SERPINE1 SFRP1 SLC10A2 SLC2A4 SLC6A4 SOD1 SPP1 SRD5A1 STAT1 STS SULT1E1 SV2A TGFB1 THBD TNF TOP1 TOP2A TP53 TUBB UGT2B7 VCAM1 VDR VEGFA XDH

Column: oncotarget-08-14549-s005.xls-Radix_Acanthopanax_obouatus-Unnamed_7; oncotarget-08-14549-s005.xls-Fructus_Citri_Sarcodactylis-Unnamed_5
Genes (46): ACHE ADRB2 AKT1 ALOX5 AR CA2 CCL2 CCNA2 CDK2 CHEK1 CHRM1 CXCL8 DPP4 DUOX2 ESR1 ESR2 F10 F2 F7 GABRA1 GSK3B HSP90AA1 IL6 MAOB MAPK14 MGAM NCOA2 NFKBIA NOS2 NOS3 NR3C1 PGR PIK3CG PIM1 PPARG PRKACA PRKCA PRKCB PRSS1 PTGS1 PTGS2 PTPN1 RELA SCN5A SLC6A4 TOP2A

Column: oncotarget-08-14549-s005.xls-Radix_Actinidia_chinensis-Unnamed_6; oncotarget-08-14549-s005.xls-Fructus_Hippophae-Unnamed_6
Genes (210): ABCG2 ACACA ACHE ACP3 ADRA1A ADRA1B ADRB2 AHR AHSA1 AKR1B1 AKT1 ALOX5 AR ATF2 BAX BCL2 BCL2L1 BIRC5 BTK CA1 CA2 CA4 CALM1 CASP1 CASP3 CASP8 CASP9 CAT CAV1 CCL2 CCNA2 CCNB1 CCND1 CCND2 CD40LG CDK1 CDK2 CDK4 CDK6 CDKN1A CDKN2A CHEK1 CHEK2 CHRM1 CHRM2 CHRM3 CHRM4 CHRNA2 CHRNA7 CHUK CLDN4 COL1A1 COL3A1 CREB1 CRP CSF2 CTSB CTSD CXCL10 CXCL11 CXCL2 CXCL8 CYP1A1 CYP1A2 CYP1B1 CYP3A4 DCAF5 DIO1 DPP4 DRD1 DUOX2 E2F1 E2F2 EGF EGFR EIF6 ELK1 ENPP7 ERBB2 ERBB3 ESR1 ESR2 F10 F2 F3 F7 FASLG FASN FGF2 FOS GABRA1 GABRA2 GABRA3 GABRA5 GAP43 GJA1 GRIA2 GSK3B GSTM1 GSTM2 GSTP1 HAS2 HIF1A HK2 HMOX1 HSF1 HSP90AA1 HSPA5 HSPB1 HTR2A ICAM1 IFNG IGF2 IGFBP3 IL10 IL1A IL1B IL2 IL6 INPPL1 INSR IRF1 JUN KCNH2 KDR LITAF LTA4H MAOB MAP2 MAPK1 MAPK14 MAPK8 MAPK8IP2 MCL1 MGAM MMP1 MMP10 MMP2 MMP3 MMP9 MPO MYC NCF1 NCOA1 NCOA2 NFE2L2 NFKBIA NKX3-1 NOS2 NOS3 NPEPPS NQO1 NR1I2 NR1I3 NR3C1 NR3C2 ODC1 OPRM1 PARP1 PCNA PCOLCE PDE3A PECAM1 PGR PIK3CG PIM1 PKIA PLAT PLAU PON1 POR PPARD PPARG PRKACA PRKCA PRKCB PRSS1 PSMD3 PTEN PTGER3 PTGS1 PTGS2 PTPN1 PTPN6 RAF1 RASA1 RASSF1 RB1 RELA RUNX2 RXRA SCN5A SELE SERPINE1 SLC2A4 SLC6A4 SOD1 SPP1 STAT1 STAT3 SULT1E1 TGFB1 THBD TNF TOP1 TOP2A TP53 VCAM1 VEGFA XDH

Column: oncotarget-08-14549-s005.xls-Radix_Actinidia_chinensis-Unnamed_7; oncotarget-08-14549-s005.xls-Fructus_Citri_Sarcodactylis-Unnamed_6
Genes (52): ACHE ADRB2 AKT1 ALOX5 AR CA2 CALM1 CCL2 CCNA2 CDK2 CHEK1 CHRM1 CXCL8 DPP4 DUOX2 ESR1 ESR2 F10 F2 F7 GABRA1 GRIA2 GSK3B HSP90AA1 IL6 LTA4H MAOB MAPK14 MGAM NCOA1 NCOA2 NFKBIA NOS2 NOS3 NR3C1 NR3C2 PGR PIK3CG PIM1 PKIA PPARG PRKACA PRKCA PRKCB PRSS1 PTGS1 PTGS2 PTPN1 RELA SCN5A SLC6A4 TOP2A

Column: oncotarget-08-14549-s005.xls-Fructus_Hippophae-Unnamed_7; oncotarget-08-14549-s005.xls-Fructus_Citri_Sarcodactylis-Unnamed_7
Genes (63): ACHE ADH1B ADH1C ADRB2 AKT1 ALOX5 AR BCHE CA2 CALM1 CCL2 CCNA2 CD40 CD80 CD86 CDK2 CHEK1 CHRM1 CXCL8 DPP4 DUOX2 ESR1 ESR2 F10 F2 F7 GABRA1 GRIA2 GSK3B HSP90AA1 IL6 LTA4H LYZ MAOB MAPK14 MGAM NCOA1 NCOA2 NFKBIA NOS2 NOS3 NR3C1 NR3C2 OXSM PGR PIK3CG PIM1 PKIA PLA2G2A PPARG PRKACA PRKCA PRKCB PRKCG PRSS1 PTGS1 PTGS2 PTPN1 RELA SCN5A SLC6A4 TOP2A TYR

Column: oncotarget-08-14549-s007.xls-Sheet1-Supplementary_Table_S6_Known_CRC-related_targets
Genes (437): ABCC3 ABL1 ACE ADA ADAR ADH1A ADIPOQ ADIPOR1 ADRB3 AGXT AHCY AKAP10 AKAP9 AKT1 AKT2 AKT3 ALDH1L1 ALDH2 ALOX12 ALOX5 AMPD1 ANGPT2 APC APC2 APEX1 APOE APPL1 ARAF ARL11 ASCC3 ATG12 ATG2B ATG5 ATG9B ATIC ATM ATP2A2 ATP4A AURKA AXIN1 AXIN2 BAD BAMBI BARD1 BAX BCL2 BCL2L1 BHMT BID BIRC5 BLM BMP1 BMP2 BMPR2 BRAF BRCA1 BRCA2 BTRC BUB1B CAPN10 CARD8 CASP10 CASP3 CASP6 CASP7 CASP8 CASP8AP2 CASP9 CASR CAT CBS CCL1 CCL2 CCN4 CCN6 CCND1 CCNH CD14 CD248 CD28 CDA CDC14A CDC40 CDC45 CDH1 CDH3 CDK7 CDKN1A CDKN1B CDKN2A CDKN2B CDX2 CELF4 CHEK1 CHEK2 CIITA CNR1 COL11A1 CPA4 CSF1 CSNK2A1 CTLA4 CTNNB1 CUBN CX3CL1 CXCL12 CXCL5 CXCL8 CXCR4 CYBA CYCS DACT1 DAPK1 DCC DDX25 DHFR DHX36 DIP2B DKK3 DLC1 DLG5 DNMT1 DNMT3A DNMT3B DPYD DPYS DUSP10 EGF EGFR EHMT1 EHMT2 EIF3H EPHB2 EPHX1 EPHX2 ERBB2 ERBB4 ERCC1 ERCC2 ERCC4 ERCC6 ESRRG EXO1 FABP2 FANCD2 FANCG FAS FCGR1A FCGR2A FCGR3A FGF4 FGFR1 FGFR3 FHIT FLCN FLT1 FLT3 FLT4 FMO3 FN1 FOLH1 FOLR1 FOS FPGS FRZB GADD45A GART GDF15 GFRA2 GGH GH1 GHRL GHSR GLI3 GNAS GNB4 GPX1 GPX4 GREM1 GSDME GSK3B GSTA1 GSTA2 GSTA4 GSTM1 GSTM2 GSTM3 GSTP1 GSTT1 GSTT2 HDAC1 HDAC9 HFE HIC1 HIF1A HLA-DQA1 HLA-DRB1 HRAS HSD17B3 ICAM1 IFNAR2 IGF1 IGF1R IGFBP1 IKBKB IL10 IL12A IL12B IL16 IL18 IL1A IL1B IL1RN IL4 IL4R IL6 IMPDH2 ING1 INHBA INS IRS1 IRS2 JUN KDR KIT KLRK1 KRAS LAMA5 LEF1 LEP LEPR LIG3 LIPC LTA LTBP1 LTBP4 MANBA MAP2K1 MAP2K2 MAP2K4 MAPK1 MAPK10 MAPK3 MAPK8 MAPK9 MAPRE2 MASP2 MAT2A MBL2 MC4R MCC MDK MDM2 MET MGMT MICA MLH3 MMP1 MMP2 MMP3 MMP7 MMP9 MMRN1 MRC1 MSH2 MSH3 MT-ATP6 MT-CYB MT-ND1 MT-ND2 MT-ND4 MT-ND4L MT-ND6 MTHFD1 MTHFR MTHFS MTM1 MTMR3 MTR MTRR MUC1 MUTYH MYC MYCL MYH1 MYNN MYO3A NAT1 NAT2 NBN NDRG1 NFE2L2 NFKB1 NFKBIA NLK NME1 NOD2 NOS2 NOS3 NQO1 NRAS NT5E NUDT1 OGG1 PARP1 PARP4 PCNA PDCD1LG2 PDGFRL PIGF PIK3CA PIK3CB PIK3CD PIK3CG PIK3R1 PIK3R2 PIK3R3 PIK3R5 PLD2 PMS1 POLR1G POU2AF1 PPARD PPARG PPARGC1A PPP1R13L PPP1R3A PRDM2 PRNP PSMB9 PTEN PTGS1 PTGS2 PTPN12 PTPN13 PTPRJ PYGO1 RAC1 RAC2 RAC3 RAD18 RAD23B RAD52 RAD54B RAD9A RAF1 RALGDS RET RETN RFC1 RHOA RHPN2 RIPK1 RMI1 RNASE1 RNASEL RPH3AL RPRM RRM1 RRM2B SCG5 SECISBP2 SELENOP SELENOS SERPINA1 SERPINF1 SFRP2 SFRP4 SHMT1 SIRT1 SLC19A1 SLC22A4 SLC22A5 SLCO1B1 SMAD2 SMAD3 SMAD4 SMAD7 SMURF1 SOD2 SRC SSH1 SSH2 SULT1A1 TAS2R14 TBR1 TBX3 TCF7 TCF7L1 TCF7L2 TCN2 TENT5A TFRC TGFB1 TGFB2 TGFB3 TGFBR1 TGFBR2 THBS1 TLE1 TLR2 TLR4 TLR9 TNF TNFRSF10A TNFRSF10B TOP1 TOP2A TP53 TP73 TPMT TRNT1 TRPS1 TTK TXNRD2 UGT1A1 UGT1A6 UGT1A7 UGT1A8 UGT1A9 UPB1 VDR VEGFA VEGFB VEGFC VHL WIF1 WNT2B WNT5B WRN XPA XPC XRCC1 XRCC2 XRCC3 XRCC4 XRCC5
